Paper: PMC8055884
Gene lists read by software from the paper's tables and supplementary files (Rummagene). Names were converted to human gene symbols, whatever the organism studied; row order is not kept.

Column: 41598_2021_Article_87753.nxml--Gene_symbol
Caption: COL15A1, COL18A1 and CD44 were significantly upregulated while AGRN and DCN were downregulated (Table **3**)  Significantly regulated proteoglycans in glomeruli from patients with diabetic kidney disease compared to controlLUMAGRNDCNGPC4COL15A1COL18A1CD44
Genes (7): AGRN CD44 COL15A1 COL18A1 DCN GPC4 LUM

Column: 41598_2021_87753_MOESM1_ESM.docx-1-Supplementary_table_2_Additionally_significantly_regulated_proteoglycans_in_glomeruli_from_patients_with_diabetic_kidney_disease_compared_to_control
Caption: that 25 of our identified proteins belong to the pathway extracellular matrix organization (Table **S1**)  Supplementary Information
Genes (6): FMOD PRELP SPOCK1 SPOCK2 TGFBR3 VCAN

Column: 41598_2021_87753_MOESM1_ESM.docx-2-Supplementary_table_3_Significantly_regulated_proteoglycans_in_glomerluli_from_DKD_pateints_in_data_set_from_Woroniecka_et_al_1
Caption: that 25 of our identified proteins belong to the pathway extracellular matrix organization (Table **S1**)  Supplementary Information
Genes (8): CD44 DCN FMOD LUM SPOCK1 SPOCK2 TGFBR3 VCAN
